Gene lists read by software from the paper's tables and supplementary files (Rummagene). Names were converted to human gene symbols, whatever the organism studied; row order is not kept.

Genes (6): LRRK2 PINK1 VPS35 PRKN GBA1 SNCA
Column: 415_2019_Article_9181.nxml--Gene; 415_2019_9181_MOESM1_ESM.docx-1-Gene; 415_2019_9181_MOESM1_ESM.docx-2-Gene; 415_2019_9181_MOESM1_ESM.docx-3-Gene
Caption: The initial search identified **2**  Summary of key findings according to the mutated geneLRRK2PRKNGBASNCAVPS35PINK122q11.2.Del. Syndrome

Paper: PMC7109183
